Source: Rummagene, which extracts columns of genes from supplementary tables. Genes are given as human symbols even where the study used another organism, and not in the table's order.

Genes (17): FGF1, FGF10, FGF16, FGF17, FGF18, FGF19, FGF2, FGF20, FGF21, FGF22, FGF23, FGF4, FGF5, FGF6, FGF7, FGF8, FGF9
Column: biomolecules-14-01622.nxml-Table_1-Subfamily

Paper: PMC11726770
